Paper: PMC10256256
Source: Rummagene, which extracts columns of genes from supplementary tables. Genes are given as human symbols even where the study used another organism, and not in the table's order.

Column: cureus-0015-00000038807.pdf-11-Unnamed_1; cureus-0015-00000038807.pdf-12-Unnamed_1
Genes (5): PROM1 NANOG SOX2 NOTCH1 CD44
